Gene lists read by software from the paper's tables and supplementary files (Rummagene). Names were converted to human gene symbols, whatever the organism studied; row order is not kept.

Genes (7): SIM2 CANT1 IFNGR2 WNT5A KLK3 CD81 CTBP1
Column: CAM4-13-e70122-s001.docx-0-Gene

Genes (8): CORO6 ALDH1A3 CD81 WNT5A ZNF532 PMEPA1 ST6GALNAC1 IL20RA
Column: CAM4-13-e70122-s001.docx-1-Gene

Paper: PMC11335815
